Gene lists read by software from the paper's tables and supplementary files (Rummagene). Names were converted to human gene symbols, whatever the organism studied; row order is not kept.

Genes (11): RPS15, RPS16, RPS17, RPS18, RPS19, RPS20, RPS21, RPS23, RPS24, RPS25, RPS26
Column: sensors-24-03641.nxml-Table_1-Point_No_1

Paper: PMC11175224
